Paper: PMC3907018 (part 2 of 3)
Gene lists read by software from the paper's tables and supplementary files (Rummagene). Names were converted to human gene symbols, whatever the organism studied; row order is not kept.

Column: 1755-8794-6-54-S6.xlsx-mRNA_alone-Gene
Caption: times and the elastic-net regression was recomputed for each bootstrap data set. Additional file **6**  Additional file 6: Table S4Results of bootstrap analysis  Click here for file
Genes (1068): A1BG, AARS2, ABCC10, ABCC5, ABHD12B, ABI1, ABL1, ABL2, ABLIM2, ACKR3, ACMSD, ACOX3, ACSL1, ACSL3, ACSL6, ACVR1B, ACVR2A, ACVRL1, ADA, ADD1, ADGRA3, ADGRG1, ADRA2C, AFAP1, AFDN, AFF1, AFF3, AFF4, AGBL2, AHDC1, AKAP9, AKT1, AKT2, ALDH2, ALK, AMDHD2, AMPD1, AMT, ANKRD37, ANKRD9, ANPEP, APC, APOD, APOL6, AQP1, ARHGAP25, ARHGAP26, ARHGEF10, ARHGEF12, ARID1A, ARID2, ARL4A, ARL8A, ARNT, ARTN, ASB4, ASPNAT, ASPSCR1, ASXL1, ATF1, ATIC, ATM, ATP5IF1, ATP5ME, ATP6V0D2, ATP8A2, ATRX, BAP1, BARHL1, BCHE, BCL10, BCL11A, BCL11B, BCL2, BCL2L1, BCL3, BCL6, BCL7A, BCL9, BCL9L, BCOR, BCR, BIRC3, BLM, BMPR1A, BRAF, BRCA1, BRCA2, BRD3, BRD4, BRIP1, BTG1, BTNL8, BUB1B, BYSL, C11orf52, C16orf54, C1orf210, CA3, CACNA1G, CAMK2A, CAMTA1, CANT1, CAPN11, CAPSL, CARD11, CARD8, CARS1, CASP1, CASP3, CASP5, CASP8, CATSPER4, CATSPERB, CBFA2T3, CBFB, CBL, CBLB, CBLC, CCDC110, CCDC6, CCDC78, CCDC80, CCDC81, CCN5, CCNB1IP1, CCND1, CCND2, CCND3, CCNDBP1, CCNE1, CCNL1, CD274, CD3D, CD74, CD79A, CD79B, CDC27, CDC5L, CDC73, CDH1, CDH11, CDIPT, CDK12, CDK4, CDK6, CDKN2A, CDKN2AIP, CDKN2B, CDKN2C, CDX2, CEBPA, CENPU, CEP43, CES3, CFAP184, CFAP97, CHCHD7, CHEK2, CHIC2, CHN1, CIC, CIITA, CKMT2, CLDN4, CLIC4, CLN8, CLOCK, CLP1, CLTC, CLTCL1, CNBP, CNKSR1, CNOT6, CNPY3, CNR2, CNTRL, COL1A1, COL8A1, COL9A3, COX4I2, COX6C, COX7C, CPLX1, CPT1B, CPZ, CRAMP1, CREB1, CREB3L1, CREB3L2, CREBBP, CRIP3, CRMP1, CRTC1, CRTC3, CRYAA, CRYBG2, CSMD1, CTBP1, CTNNB1, CTNNBL1, CTSZ, CUL7, CUX1, CX3CL1, CXCL11, CYB561D1, CYLD, CYP26B1, CYP4F22, CYSLTR1, CYTIP, CYTL1, DAPP1, DAXX, DCAF4L2, DCTD, DDAH2, DDB2, DDIT3, DDX10, DDX5, DDX6, DEFB118, DEFB119, DEFB123, DGKQ, DHCR7, DHDDS, DICER1, DIRAS1, DIRAS3, DLGAP2, DLK2, DMD, DNAH9, DNAI1, DNAJC8, DNASE1L2, DNM2, DNMT3A, DOK7, DPM2, DPPA2, DRC5, DRD5, DRP2, E2F2, EAPP, EBF1, ECT2L, EDAR, EDNRB, EFNA1, EGFR, EIF4A2, ELAC1, ELF3, ELF4, ELK4, ELL, ELMO3, ELN, ELOA, EML4, ENOSF1, ENPP6, EP300, EPHX4, EPS15, ERBB2, ERBB3, ERC1, ERCC2, ERCC3, ERCC4, ERCC5, ERG, ERICH1, ESRP1, ESRP2, ESRRA, ETV1, ETV4, ETV5, ETV6, EVC, EVC2, EWSR1, EXT1, EXT2, EXTL1, EYA3, EZH2, EZR, F5, F7, FABP1, FAM78A, FANCA, FANCC, FANCD2, FANCE, FANCF, FANCG, FAP, FAS, FBXO11, FBXO17, FBXO25, FBXW7, FCER2, FCGR2B, FCN3, FCRL4, FEV, FFAR2, FGFR1, FGFR2, FGFR3, FGFRL1, FGR, FH, FHIT, FHL2, FIP1L1, FLCN, FLI1, FLT1, FLT3, FLVCR2, FNBP1, FOXC1, FOXL2, FOXO1, FOXO3, FOXO4, FOXP1, FOXP4, FRK, FRMD1, FRS3, FSTL3, FUBP1, FUCA1, FUS, FUT7, FZD3, G0S2, GAK, GALE, GALNT17, GAS7, GATA1, GATA2, GATA3, GBP1, GBP4, GCM1, GDAP1L1, GET1, GFI1, GFPT1, GGTLC1, GLIPR1L2, GLYR1, GMDS, GMEB1, GMPS, GNA11, GNAS, GNMT, GOLGA5, GOPC, GPATCH3, GPC3, GPC6, GPD1, GPHN, GPR21, GPR26, GPR3, GPR39, GPR78, GRB7, GRHL3, GRIK3, GRK4, GRM8, GRPEL1, GSR, GSX1, GTF3A, GTPBP2, GTSF1L, GUCA1A, GUCA1B, GZMB, GZMM, H3-3A, H4C9, HAMP, HAS1, HERPUD1, HEXIM1, HEY1, HEYL, HGFAC, HIP1, HLF, HM13, HMGA1, HMGA2, HMGCL, HMGN2, HNF1A, HNF4A, HNMT, HNRNPA2B1, HNRNPR, HOOK3, HOXA11, HOXA13, HOXA9, HOXC11, HOXC12, HOXC13, HOXD11, HOXD13, HOXD3, HPS1, HRAS, HSD17B14, HSD17B2, HSD3B7, HSP90AA1, HSP90AB1, HTR1D, HTRA3, HTT, IARS2, ICAM3, ID1, ID3, IDH1, IDH2, IDUA, IFI6, IFT88, IGSF11, IKZF1, IL18BP, IL18R1, IL2, IL21R, IL22RA1, IL26, IL6ST, IL7R, ING2, INSL3, IPO5, IQCK, IRF2, IRF4, ITK, JAK1, JAK2, JAK3, JAKMIP1, JAZF1, JOSD2, JPH2, JUN, KAT6A, KAT6B, KBTBD11, KCNE4, KCNG3, KCTD12, KDF1, KDM5A, KDM5C, KDM6A, KDR, KDSR, KIAA0232, KIAA1549, KIF5B, KIR2DL4, KIT, KLC4, KLF14, KLF5, KLF6, KLHDC3, KLHL34, KLHL6, KLK2, KMT2A, KMT2C, KNL1, KRAS, KTN1, LARP7, LASP1, LCK, LCP1, LDLRAP1, LETM1, LHFPL6, LIFR, LIMS1, LMO1, LMO2, LNX2, LPP, LRIG3, LRP2BP, LRPAP1, LTV1, LUC7L, LUZP1, LYAR, LYL1, LYPLA2, MACF1, MACO1, MAD2L1BP, MAEA, MAEL, MAF, MAFB, MAG, MALL, MALT1, MAMDC4, MAML2, MAN1C1, MAN2B2, MAP1LC3A, MAP2K4, MAP3K6, MAP7, MC3R, MDFI, MDM2, MDM4, ME2, MEA1, MED12, MED18, MED20, MEN1, MET, METTL27, MGAM, MGMT, MICAL1, MIER3, MITF, MLF1, MLH1, MLLT1, MLLT10, MLLT11, MLLT3, MLLT6, MN1, MNX1, MOSPD3, MPIG6B, MPL, MRFAP1, MRFAP1L1, MRGPRF, MRPL14, MRPL2, MRPL55, MRPS10, MRPS18A, MRTFA, MS4A1, MS4A5, MSH2, MSH3, MSH6, MSI2, MSLN, MSN, MSX1, MTCP1, MTIF3, MTMR11, MTMR6, MUC1, MUTYH, MXD4, MYB, MYBL2, MYC, MYCL, MYCN, MYD88, MYEF2, MYH11, MYH9, MYL5, MYO1A, MYO1B, MYOD1, MYOM2, MYOM3, NAB1, NACA, NBN, NCKAP1L, NCKIPSD, NCOA1, NCOA2, NCOA4, NCOR2, NDC1, NDRG1, NDUFA13, NEK3, NF1, NF2, NFE2L2, NFIB, NFKB2, NFKBIE, NGEF, NHERF4, NHP2, NID1, NIN, NKX2-1, NKX6-1, NLGN3, NNAT, NOC2L, NONO, NOTCH1, NOTCH2, NPDC1, NPM1, NR0B2, NR1I3, NR4A3, NRAS, NRIP2, NSD1, NSD2, NSD3, NTRK1, NTRK3, NUDC, NUMA1, NUP214, NUP98, NUTM1, OBSCN, OGDH, OLIG2, OMD, OPRD1, OR51E2, OSER1, OTOP1, PAFAH1B2, PAFAH2, PALB2, PAN3, PAQR6, PAQR7, PATZ1, PAX3, PAX5, PAX7, PAX8, PBRM1, PBX1, PCGF3, PCM1, PCSK7, PDCD1LG2, PDE4D, PDE4DIP, PDE6B, PDGFB, PDGFRA, PDGFRB, PDIK1L, PDK4, PDLIM3, PDX1, PDZK1, PDZRN4, PER1, PEX6, PGC, PGF, PHACTR4, PHF6, PHOX2B, PICALM, PIGB, PIGG, PIGV, PIK3CA, PIK3R1, PIM1, PIP, PKD2L1, PKHD1, PKIG, PKP3, PLA2G12B, PLA2G2A, PLA2R1, PLAG1, PLAGL1, PLEKHA4, PML, PMS1, PMS2, PNRC2, POLH, POLN, POLR1C, POLR1D, POLR2J, POR, POU2AF1, POU5F1, PPARG, PPP1R14D, PPP1R16B, PPP1R1B, PPP1R35, PPP1R8, PPP2R1A, PPP2R2B, PPP2R2C, PPP2R3A, PPP2R5D, PRAP1, PRCC, PRDM1, PRDM12, PRDM16, PRDM2, PRELP, PRF1, PRICKLE4, PRIMPOL, PRKAR1A, PRKAR2B, PRPH2, PRRX1, PRSS8, PSAPL1, PSIP1, PSMB8, PTAFR, PTCH1, PTCRA, PTEN, PTK7, PTPN11, PTPN12, PTPN7, PTPRCAP, PUM3, R3HDML, RAB42, RAB4A, RABEP1, RAD51B, RAF1, RALGDS, RANBP17, RAP1GDS1, RARA, RARRES1, RASL11A, RB1, RBM15, RBM17, RBP2, RCAN3, RCC1, RCN1, RECQL4, REEP5, REG1B, REL, REM1, RET, RGS12, RHCE, RHD, RHOD, RHOH, RIPOR1, RMI2, RNF113A, RNF126, RNF212, RNF4, ROCK1, ROS1, RPA2, RPE65, RPL11, RPL21, RPL22, RPL7L1, RPN1, RPS6KA1, RSRP1, RUNX1, RUNX1T1, RUNX3, S100A16, S100A5, S100P, SBDS, SCG5, SCN5A, SCUBE2, SDC4, SDHAF2, SDHB, SDHC, SDHD, SEC14L4, SEC31A, SELENON, SEMA3B, SERGEF, SERINC3, SERPIND1, SERPINF2, SESN2, SET, SETD2, SF3B1, SFN, SFPQ, SFTA2, SH3BGRL3, SH3BP2, SH3GL1, SH3TC1, SHANK1, SLA, SLBP, SLC13A1, SLC16A7, SLC22A11, SLC22A7, SLC25A10, SLC25A15, SLC25A4, SLC26A1, SLC29A1, SLC30A2, SLC34A2, SLC34A3, SLC35B2, SLC35D2, SLC39A5, SLC39A8, SLC44A2, SLC44A4, SLC45A3, SLC49A3, SLC6A3, SLC75A1, SLC9A1, SLC9A9, SMAD2, SMAD4, SMARCA4, SMARCB1, SMO, SMPD2, SMPDL3B, SNX25, SOCS1, SOCS2, SORBS2, SORCS2, SOX2, SOX9, SP100, SP8, SPATA12, SPATS1, SPECC1, SPO11, SPON2, SRF, SRGAP3, SRP19, SRRM1, SRSF2, SRSF3, SS18, SS18L1, SSTR3, SSX1, SSX2, STIL, STK11, STK32B, STOX2, STX12, STX18, SUFU, SULT1C4, SULT2A1, SUSD1, SUZ12, SYF2, SYK, SYTL1, TACC3, TAF12, TAF15, TAF8, TAL1, TAL2, TBC1D10C, TBC1D14, TBCC, TCEA1, TCEA3, TCERG1, TCF12, TCF3, TCF7L2, TCOF1, TDRP, TENT5B, TENT5C, TET1, TET2, TFAP2E, TFE3, TFEB, TFG, TFPT, TFRC, TGFBR2, TH, THRAP3, TIMM13, TIPE2, TJAP1, TKFC, TLX1, TM4SF1, TMED6, TMEM121B, TMEM128, TMEM129, TMEM139, TMEM175, TMEM176A, TMEM177, TMEM45B, TMEM50A, TMEM63B, TMPRSS2, TNFAIP3, TNFRSF11A, TNFRSF14, TNFRSF17, TNIP2, TNNC1, TNXB, TOP1, TOX2, TP53, TPM3, TPM4, TPR, TRAF1, TRERF1, TRIM22, TRIM24, TRIM27, TRIM29, TRIM33, TRIM63, TRIP11, TRPC3, TRPV5, TSC1, TSC2, TSC22D4, TSHR, TTL, TTN, TUBB2B, U2AF1, UBE2E1, UBR2, UBR5, UCK1, UCN3, UFSP2, UPF3A, USP44, USP49, USP6, VEGFA, VHL, VTI1A, WAS, WASF2, WASF3, WDCP, WDTC1, WFS1, WIF1, WNT10B, WNT6, WRN, WT1, WWC2, WWTR1, XDH, XKR8, XPA, XPC, XPO1, XPO5, YIPF3, YTHDF2, YWHAE, ZBTB16, ZBTB20, ZBTB8A, ZDHHC11, ZDHHC18, ZFYVE28, ZIC1, ZMYM2, ZNF141, ZNF18, ZNF318, ZNF331, ZNF384, ZNF436, ZNF514, ZNF521, ZNF570, ZNF572, ZNF593, ZNF595, ZNF596, ZNF683, ZNF721, ZRSR2

Column: 1755-8794-6-54-S6.xlsx-Mutation_alone-Gene
Caption: times and the elastic-net regression was recomputed for each bootstrap data set. Additional file **6**  Additional file 6: Table S4Results of bootstrap analysis  Click here for file
Genes (689): AARS2, ABCC10, ABCC5, ABHD12B, ABL1, ABL2, ABLIM2, ACKR3, ACMSD, ACOX3, ACSL3, ACSL6, ACVR1B, ACVR2A, ACVRL1, ADD1, ADGRA3, AFAP1, AFDN, AFF1, AFF3, AFF4, AGBL2, AHDC1, AKAP9, AKT1, AKT2, ALDH2, ALK, AMPD1, ANPEP, APC, AQP1, ARHGAP25, ARHGAP26, ARHGEF10, ARHGEF12, ARID1A, ARID2, ARL8A, ARNT, ASPSCR1, ASXL1, ATF1, ATIC, ATM, ATP6V0D2, ATP8A2, ATRX, BAP1, BCHE, BCL10, BCL11A, BCL2, BCL2L1, BCL3, BCL6, BCL7A, BCL9, BCL9L, BCOR, BCR, BIRC3, BLM, BMPR1A, BRAF, BRCA1, BRCA2, BRD3, BRD4, BRIP1, BTG1, BTNL8, BUB1B, CA3, CACNA1G, CAMK2A, CAMTA1, CAPN11, CARD11, CARD8, CARS1, CASP1, CASP5, CASP8, CATSPER4, CATSPERB, CBL, CBLB, CCDC110, CCDC6, CCDC80, CCDC81, CCNB1IP1, CCND2, CCND3, CCNE1, CCNL1, CD164L2, CD274, CD79A, CD79B, CDC27, CDC5L, CDC73, CDH1, CDH11, CDK12, CDKN2AIP, CDX2, CENPU, CES3, CFAP97, CHEK2, CIC, CIITA, CKMT2, CLEC6A, CLN8, CLOCK, CLP1, CLTC, CLTCL1, CNKSR1, CNOT6, CNTRL, COL1A1, COL5A2, CPT1B, CPZ, CRAMP1, CREB3L2, CREBBP, CRMP1, CRTC1, CRTC3, CSMD1, CTNNB1, CTNNBL1, CTSZ, CUL7, CUX1, CXCL11, CYLD, CYP26B1, CYP4F22, CYSLTR1, CYTIP, CYTL1, DAXX, DCAF4L2, DCTD, DDAH2, DDB2, DDX5, DDX6, DEFB116, DEFB119, DHCR7, DHDDS, DICER1, DIRAS3, DLGAP2, DLK2, DMD, DNAH9, DNAI1, DNM2, DNMT3A, DPPA2, DRC5, DRD5, DRP2, EAPP, EBF1, ECT2L, EDAR, EDNRB, EGFR, EIF4A2, ELF3, ELF4, ELL, ELMO3, ELOA, EML4, ENOSF1, EP300, ERBB2, ERBB3, ERC1, ERCC2, ERCC3, ERCC4, ERCC5, ERG, ERICH1, ESRRA, ETV4, ETV5, ETV6, EVC, EVC2, EVI2A, EXT1, EXTL1, F5, F7, FABP1, FAM53A, FAM76A, FANCA, FANCC, FANCD2, FANCG, FAP, FAS, FBXO11, FBXW7, FCER2, FCRL4, FFAR2, FGFR2, FGFR3, FGR, FHIT, FIP1L1, FLCN, FLT1, FLVCR2, FNBP1, FOXO4, FOXP1, FOXP4, FRK, FUBP1, FZD3, GAK, GALE, GALNT17, GAS7, GATA2, GATA3, GBP1, GBP4, GDAP1L1, GFI1, GFPT1, GGTLC1, GLIPR1L2, GLYR1, GMEB1, GMPS, GNAQ, GNAS, GNMT, GOLGA5, GPATCH3, GPC3, GPC6, GPHN, GPR21, GRIK3, GRIP1, GRK4, GRPEL1, GTF3A, GTPBP2, GTSF1L, GUCA1B, GZMB, HAS1, HELT, HEY1, HEYL, HIP1, HLF, HM13, HMGCL, HNF1A, HNF4A, HNMT, HNRNPA2B1, HOOK3, HOXA11, HOXC11, HOXC12, HOXC13, HOXD11, HPS1, HSD17B14, HSD3B7, HTR1D, HTRA3, HTT, IARS2, IDH1, IDH2, IDUA, IFT88, IGSF11, IKZF1, IL18R1, IL2, IL21R, IL22RA1, IL26, IL6ST, IL7R, IPO5, IQCK, IRF2, IRF4, ITK, JAK1, JAK3, JAKMIP1, JAZF1, KAT6A, KAT6B, KCNE4, KDF1, KDM5A, KDM5C, KDSR, KIAA0232, KIF5B, KIR2DL4, KIT, KLC4, KLF14, KLF5, KLF6, KLHDC3, KLHL34, KLHL6, KLK2, KMT2A, KMT2C, KNL1, KRAS, KRTAP19-6, KTN1, LARP7, LASP1, LCK, LCP1, LETM1, LHFPL6, LIFR, LNX2, LPP, LRIG3, LRP2BP, LTV1, LUZP1, LYAR, MACF1, MACO1, MAEA, MAEL, MAF, MAFB, MAG, MAML2, MAN1C1, MAN2B2, MAP2K4, MAP3K6, MAP7, MDM4, MECOM, MED12, MED18, MEN1, MGAM, MICAL1, MITF, MLF1, MLH1, MLLT10, MLLT6, MPIG6B, MRPL2, MRTFA, MS4A1, MS4A10, MS4A5, MSH2, MSH3, MSH6, MSI2, MSN, MTMR11, MTMR6, MYBL2, MYD88, MYEF2, MYH11, MYH9, MYO1A, MYO1B, MYOM2, MYOM3, NAB1, NBN, NCKAP1L, NCKIPSD, NCOA1, NCOA2, NCOR2, NDC1, NDRG1, NDUFA13, NF1, NF2, NFIB, NFKBIE, NGEF, NID1, NIN, NLGN3, NONO, NOTCH2, NPDC1, NR1I3, NR4A3, NRAS, NSD1, NSD2, NSD3, NTRK1, NTRK3, NUDC, NUMA1, NUP214, NUP98, NUTM1, OBSCN, OGDH, OPRD1, PAFAH2, PALB2, PAX3, PAX7, PBRM1, PBX1, PCSK7, PDCD1LG2, PDE4D, PDE4DIP, PDE6B, PDGFRA, PDGFRB, PDK4, PDLIM3, PDZRN4, PER1, PGC, PHF6, PHOX2B, PIGG, PIGV, PIK3CA, PIK3R1, PIP, PKD2L1, PKHD1, PLA2R1, PLAG1, PLEKHA4, PML, PMS1, PMS2, POLH, POLN, POLR1C, POLR1D, PPARG, PPP1R14D, PPP1R1B, PPP2R1A, PPP2R2B, PPP2R2C, PPP2R3A, PRDM1, PRDM12, PRDM16, PRDM2, PRELP, PRIMPOL, PRKAR1A, PRKAR2B, PRPH2, PRRX1, PRSS8, PSAPL1, PSIP1, PSMB8, PTCH1, PTCRA, PTEN, PTK7, PTPN11, PTPN12, PTPN7, PUM3, R3HDML, RAD51B, RAF1, RALGDS, RANBP17, RASL11A, RB1, RBM15, RBM17, RCAN3, RCN1, REEP5, REG1B, REL, REM1, RET, RGS12, RHCE, RHD, RHOH, RIPOR1, RNF113A, RNF212, RNF213, ROCK1, ROS1, RPE65, RPL22, RUNX1, RUNX1T1, RUNX3, SCN5A, SCUBE2, SDC4, SEC14L4, SEC31A, SEPTIN5, SEPTIN6, SERGEF, SERPIND1, SESN2, SETD2, SF3B1, SFPQ, SH3TC1, SHANK1, SLA, SLC13A1, SLC16A7, SLC22A11, SLC22A7, SLC34A2, SLC35D2, SLC39A5, SLC44A2, SLC44A4, SLC45A3, SLC6A3, SLC9A1, SLC9A9, SMAD2, SMAD4, SMARCA4, SMARCB1, SMPDL3B, SNX25, SNX29, SORBS2, SOX2, SOX9, SP100, SP8, SPECC1, SPON2, SRGAP3, SRRM1, SRSF3, SS18, STIL, STK32B, STOX2, SUFU, SULT1C4, SUSD1, SUZ12, SYTL1, TAF15, TBC1D10C, TBC1D14, TCEA1, TCERG1, TCF12, TCF7L2, TCL1A, TCOF1, TDRP, TENT5B, TET1, TET2, TFE3, TFEB, TFG, TFRC, TGFBR2, THRAP3, TJAP1, TKFC, TLX1, TLX3, TMEM175, TMEM177, TMEM45B, TMEM63B, TMPRSS2, TNFAIP3, TNFRSF11A, TNFRSF17, TNIP2, TNXB, TOP1, TOX2, TP53, TPM3, TPM4, TPR, TRERF1, TRIM24, TRIM33, TRIM63, TRIP11, TRPC3, TRPV5, TSC1, TSC2, TSC22D4, TSHR, TTBK1, TTL, TTN, U2AF1, UBR2, UBR5, UCN3, UPF3A, USP49, USP6, VEGFA, VTI1A, WAS, WASF2, WASF3, WDCP, WDTC1, WFS1, WIF1, WNT10B, WNT6, WRN, WT1, WWTR1, XDH, XKR8, XPO1, YWHAE, ZBTB16, ZBTB20, ZFYVE28, ZMYM2, ZNF141, ZNF18, ZNF23, ZNF318, ZNF436, ZNF514, ZNF521, ZNF570, ZNF572, ZNF593, ZNF595, ZNF596, ZNF683, ZRSR2

Column: 1755-8794-6-54-S2.xlsx-COSMIC-Gene
Caption: TCGA CRC analysis identified a large number of known and putative cancer genes including: 3**2**  Additional file 2: Table S2The list of selected genes  Click here for file
Genes (475): ABI1, ABL1, ABL2, ACKR3, ACSL3, ACSL6, AFDN, AFF1, AFF3, AFF4, AKAP9, AKT1, AKT2, ALDH2, ALK, AMER1, APC, ARHGAP26, ARHGEF12, ARID1A, ARID2, ARNT, ASPSCR1, ASXL1, ATF1, ATIC, ATM, ATRX, BAP1, BCL10, BCL11A, BCL11B, BCL2, BCL3, BCL6, BCL7A, BCL9, BCOR, BCR, BIRC3, BLM, BMPR1A, BRAF, BRCA1, BRCA2, BRD3, BRD4, BRIP1, BTG1, BUB1B, CAMTA1, CANT1, CARD11, CARS1, CBFA2T3, CBFB, CBL, CBLB, CBLC, CCDC6, CCNB1IP1, CCND1, CCND2, CCND3, CCNE1, CCNL1, CD274, CD74, CD79A, CD79B, CDC73, CDH1, CDH11, CDK12, CDK4, CDK6, CDKN2A, CDKN2C, CDX2, CEBPA, CEP43, CHCHD7, CHEK2, CHIC2, CHN1, CIC, CIITA, CLP1, CLTC, CLTCL1, CNBP, CNTRL, COL1A1, COX6C, CREB1, CREB3L1, CREB3L2, CREBBP, CRLF2, CRTC1, CRTC3, CTNNB1, CYLD, DAXX, DDB2, DDIT3, DDX10, DDX5, DDX6, DEK, DICER1, DNM2, DNMT3A, DUX4, EBF1, ECT2L, EGFR, EIF4A2, ELF4, ELK4, ELL, ELN, EML4, EP300, EPS15, ERBB2, ERC1, ERCC2, ERCC3, ERCC4, ERCC5, ERG, ETV1, ETV4, ETV5, ETV6, EWSR1, EXT1, EXT2, EZH2, EZR, FANCA, FANCC, FANCD2, FANCE, FANCF, FANCG, FAS, FBXO11, FBXW7, FCGR2B, FCRL4, FEV, FGFR1, FGFR2, FGFR3, FH, FHIT, FIP1L1, FLCN, FLI1, FLT3, FNBP1, FOXL2, FOXO1, FOXO3, FOXO4, FOXP1, FSTL3, FUBP1, FUS, GAS7, GATA1, GATA2, GATA3, GMPS, GNA11, GNAQ, GNAS, GOLGA5, GOPC, GPC3, GPHN, H3-3A, H4C9, HERPUD1, HEY1, HIP1, HLF, HMGA1, HMGA2, HNF1A, HNRNPA2B1, HOOK3, HOXA11, HOXA13, HOXA9, HOXC11, HOXC13, HOXD11, HOXD13, HRAS, HSP90AA1, HSP90AB1, IDH1, IDH2, IGK, IGL, IKZF1, IL2, IL21R, IL6ST, IL7R, IRF4, ITK, JAK1, JAK2, JAK3, JAZF1, JUN, KAT6A, KAT6B, KDM5A, KDM5C, KDM6A, KDR, KDSR, KIAA1549, KIF5B, KIT, KLF6, KLK2, KMT2A, KMT2C, KNL1, KRAS, KTN1, LASP1, LCK, LCP1, LHFPL6, LIFR, LMO1, LMO2, LPP, LRIG3, LYL1, MAF, MAFB, MALT1, MAML2, MAP2K4, MDM2, MDM4, MECOM, MED12, MEN1, MET, MITF, MLF1, MLH1, MLLT1, MLLT10, MLLT11, MLLT3, MLLT6, MN1, MNX1, MPL, MRTFA, MSH2, MSH6, MSI2, MSN, MTCP1, MUC1, MUTYH, MYB, MYC, MYCL, MYCN, MYD88, MYH11, MYH9, NACA, NBN, NCKIPSD, NCOA1, NCOA2, NCOA4, NDRG1, NF1, NF2, NFE2L2, NFIB, NFKB2, NIN, NKX2-1, NONO, NOTCH1, NOTCH2, NPM1, NR4A3, NRAS, NSD1, NSD2, NSD3, NTRK1, NTRK3, NUMA1, NUP214, NUP98, NUTM1, NUTM2A, NUTM2B, OLIG2, OMD, P2RY8, PAFAH1B2, PALB2, PATZ1, PAX3, PAX5, PAX7, PAX8, PBRM1, PBX1, PCM1, PCSK7, PDCD1LG2, PDE4DIP, PDGFB, PDGFRA, PDGFRB, PER1, PHF6, PHOX2B, PICALM, PIK3CA, PIK3R1, PIM1, PLAG1, PML, PMS1, PMS2, POU2AF1, POU5F1, PPARG, PPP2R1A, PRCC, PRDM1, PRDM16, PRF1, PRKAR1A, PRRX1, PSIP1, PTCH1, PTEN, PTPN11, RABEP1, RAD51B, RAF1, RALGDS, RANBP17, RAP1GDS1, RARA, RB1, RBM15, RECQL4, REL, RET, RHOH, RMI2, RNF213, ROS1, RPL22, RPN1, RUNX1, RUNX1T1, SBDS, SDC4, SDHAF2, SDHB, SDHC, SDHD, SEPTIN5, SEPTIN6, SEPTIN9, SET, SETD2, SF3B1, SFPQ, SH3GL1, SLC34A2, SLC45A3, SMAD4, SMARCA4, SMARCB1, SMO, SNX29, SOCS1, SOX2, SPECC1, SRGAP3, SRSF2, SRSF3, SS18, SS18L1, SSX1, SSX2, SSX4, STIL, STK11, SUFU, SUZ12, SYK, TAF15, TAL1, TAL2, TCEA1, TCF12, TCF3, TCF7L2, TCL1A, TENT5C, TET1, TET2, TFE3, TFEB, TFG, TFPT, TFRC, THRAP3, TLX1, TLX3, TMPRSS2, TNFAIP3, TNFRSF14, TNFRSF17, TOP1, TP53, TPM3, TPM4, TPR, TRA, TRB, TRD, TRIM24, TRIM27, TRIM33, TRIP11, TSC1, TSC2, TSHR, TTL, U2AF1, USP6, VHL, VTI1A, WAS, WDCP, WIF1, WRN, WT1, WWTR1, XPA, XPC, XPO1, YWHAE, ZBTB16, ZMYM2, ZNF331, ZNF384, ZNF521, ZRSR2

Column: 1755-8794-6-54-S2.xlsx-Mutation-Gene
Caption: TCGA CRC analysis identified a large number of known and putative cancer genes including: 3**2**  Additional file 2: Table S2The list of selected genes  Click here for file
Genes (30): ACVR1B, AMER1, APC, ATP6V0D2, BRAF, CASP8, CDC27, CTNNB1, DMD, EDNRB, FBXW7, FZD3, GALNT17, GPC6, GRIK3, KRAS, MAP7, MIER3, MYO1B, NRAS, PIK3CA, PTPN12, SLC9A9, SMAD2, SMAD4, SOX9, TCERG1, TCF7L2, TP53, TTN

Column: 1755-8794-6-54-S2.xlsx-SCNA-Gene
Caption: TCGA CRC analysis identified a large number of known and putative cancer genes including: 3**2**  Additional file 2: Table S2The list of selected genes  Click here for file
Genes (338): AARS2, ABCC10, ABLIM2, ACOX3, ACSL1, ADA, ADD1, ADRA2C, AFAP1, AHDC1, ANKRD37, APC, ARHGEF10, ARID1A, ASAP3, ASPNAT, ATP5IF1, ATP5ME, AUNIP, BCL2L1, BICRAL, BLOC1S4, BYSL, CAPN11, CASP3, CATSPER4, CCDC110, CCN5, CCND3, CD164L2, CD52, CDC5L, CDKN2AIP, CDX2, CENPU, CEP85, CFAP184, CFAP97, CLDN22, CLIC4, CLN8, CNKSR1, CNPY3, CNR2, COX4I2, CPLX1, CPZ, CRIP3, CRMP1, CRYBG2, CSMD1, CTBP1, CUL7, CYTL1, DCTD, DEFB116, DEFB118, DEFB119, DEFB121, DEFB123, DEFB124, DEFB131A, DGKQ, DHDDS, DLGAP2, DLK2, DNAH9, DNAJC8, DNPH1, DOK7, DRC5, DRD5, E2F2, ELAC1, ELOA, ENPP6, ERICH1, EVC, EVC2, EXTL1, EYA3, FAM110D, FAM193A, FAM53A, FAM76A, FBXO25, FCN3, FGFR3, FGFRL1, FGR, FITM2, FLT1, FLT3, FOXC1, FOXP4, FRS3, FUCA1, GAK, GALE, GDAP1L1, GMDS, GMEB1, GNMT, GPATCH3, GPN2, GPR3, GPR78, GRHL3, GRK4, GRPEL1, GSX1, GTF3A, GTPBP2, GTSF1L, GUCA1A, GUCA1B, HAUS3, HELT, HGFAC, HM13, HMGCL, HMGN2, HNF4A, HNRNPR, HSP90AB1, HTR1D, HTRA3, HTT, ID1, ID3, IDUA, IFI6, IFNLR1, IL22RA1, ING2, IRF2, JAKMIP1, JPH2, KBTBD11, KDF1, KDM1A, KIAA0232, KLC4, KLF5, KLHDC3, LDLRAP1, LETM1, LIN28A, LNX2, LRP2BP, LRPAP1, LRRC73, LUZP1, LYAR, LYPLA2, MACO1, MAD2L1BP, MAEA, MAN1C1, MAN2B2, MAP2K4, MAP3K6, MDFI, ME2, MEA1, MED18, MED20, MRFAP1, MRFAP1L1, MRPL14, MRPL2, MRPS10, MRPS18A, MSX1, MTFR1L, MTIF3, MXD4, MYBL2, MYL5, MYOM2, MYOM3, NCMAP, NELFA, NFKBIE, NIPAL3, NOP14, NR0B2, NSD2, NSG1, NUDC, OPRD1, OR4F21, OSER1, OTOP1, PAFAH2, PAN3, PAQR7, PCGF3, PDE4D, PDE6B, PDIK1L, PDLIM3, PDX1, PEX6, PGC, PHACTR4, PIGG, PIGV, PITHD1, PKIG, PNRC2, POLH, POLN, POLR1C, POLR1D, PPP1R8, PPP2R2C, PPP2R5D, PRICKLE4, PRIMPOL, PRPH2, PSAPL1, PTAFR, PTCRA, PTK7, R3HDML, RAB42, RASL11A, RCAN3, RCC1, REEP5, REM1, RGS12, RHCE, RHD, RNF212, RNF4, RPA2, RPL11, RPL21, RPL7L1, RPS6KA1, RRP36, RSPH9, RSRP1, RUNX3, RWDD4, S100P, SELENON, SERINC3, SESN2, SFN, SH3BGRL3, SH3BP2, SH3TC1, SLBP, SLC22A7, SLC25A4, SLC26A1, SLC29A1, SLC30A2, SLC35B2, SLC49A3, SLC75A1, SLC9A1, SMAD4, SMPDL3B, SNX25, SORCS2, SPATS1, SPON2, SRF, SRP19, SRRM1, SRSF10, STK32B, STMN1, STOX2, STPG1, STX12, STX18, SYF2, SYTL1, TACC3, TAF12, TAF8, TBC1D14, TBCC, TCEA3, TDRP, TENT5B, TFEB, THEMIS2, TJAP1, TMEM128, TMEM129, TMEM175, TMEM222, TMEM50A, TMEM63B, TNIP2, TOX2, TRAPPC11, TRERF1, TRIM63, TRMT44, TRNAU1AP, TTBK1, TTPAL, UBR2, UBXN11, UFSP2, URAD, USP17L2, USP49, UVSSA, VEGFA, WASF2, WDTC1, WFS1, WWC2, XKR8, XPO5, YIPF3, YTHDF2, ZBTB49, ZDHHC18, ZFYVE28, ZNF141, ZNF18, ZNF318, ZNF436, ZNF593, ZNF595, ZNF596, ZNF683, ZNF718, ZNF721

Column: 1755-8794-6-54-S2.xlsx-Expression-Gene
Caption: TCGA CRC analysis identified a large number of known and putative cancer genes including: 3**2**  Additional file 2: Table S2The list of selected genes  Click here for file
Genes (29): APOL6, ARL8A, BIRC3, CASP1, CASP5, CATSPERB, CD274, CDIPT, CIITA, CLEC6A, CUX1, CXCL11, EFNA1, ENOSF1, FFAR2, GBP1, GBP4, GFI1, GSR, IL18R1, KIR2DL4, MOSPD3, POLR2J, PPP1R35, SCN5A, SLC39A8, TH, TNFRSF11A, TSC22D4

Column: 1755-8794-6-54-S2.xlsx-Methylation-Nearby_Gene
Caption: TCGA CRC analysis identified a large number of known and putative cancer genes including: 3**2**  Additional file 2: Table S2The list of selected genes  Click here for file
Genes (311): A1BG, ABHD12B, ACMSD, ACVRL1, ADGRA3, ADGRG1, AGBL2, AMDHD2, AMPD1, AMT, ANKRD9, ANPEP, APOD, AQP1, ARHGAP25, ARL4A, ARTN, ASB4, ATP8A2, BARHL1, BCHE, BCL9L, BTNL8, C11orf52, C16orf54, C1orf210, CA3, CACNA1G, CAMK2A, CAPSL, CARD8, CCDC197, CCDC78, CCDC80, CCDC81, CCNDBP1, CD3D, CD52, CD79A, CDH1, CDHR5, CDKN2B, CES3, CKMT2, CLDN4, CNOT6, COL5A2, COL8A1, COL9A3, COX7C, CPT1B, CRAMP1, CRYAA, CTIF, CTNNBL1, CTSZ, CX3CL1, CYB561D1, CYP26B1, CYP4F22, CYSLTR1, CYTIP, DAPP1, DCAF4L2, DDAH2, DHCR7, DIRAS1, DIRAS3, DMD, DNAI1, DNASE1L2, DND1, DNMT3A, DPM2, DPPA2, DRP2, EAPP, EDAR, ELF3, ELMO3, EPHX4, ERBB3, ESRP1, ESRP2, ESRRA, EVI2A, F5, F7, FABP1, FAM78A, FAP, FBXO17, FCER2, FHL2, FIP1L1, FLVCR2, FRK, FRMD1, FUT7, G0S2, GCM1, GET1, GFPT1, GGTLC1, GLIPR1L2, GNAS, GNMT, GPD1, GPR21, GPR26, GPR39, GRB7, GRIP1, GRM8, GZMB, GZMM, HAMP, HAS1, HEXIM1, HEYL, HNF4A, HNMT, HOXC12, HOXD11, HOXD3, HSD17B14, HSD17B2, HSD3B7, IARS2, ICAM3, IFNLR1, IFT88, IGSF11, IL18BP, IL26, INSL3, IPO5, IQCK, JOSD2, KCNE4, KCNG3, KCTD12, KIF5B, KLF14, KLHL34, KLHL6, KRTAP19-6, LIMS1, LTV1, LUC7L, MACF1, MAEL, MAG, MALL, MAMDC4, MAP1LC3A, MC3R, METTL27, MGAM, MGMT, MICAL1, MPIG6B, MRGPRF, MRPL55, MS4A1, MS4A10, MS4A15, MS4A5, MSLN, MTMR11, MTMR6, MYEF2, MYO1A, MYOD1, NAB1, NCKAP1L, NCOR2, NDC1, NDUFA13, NEK3, NGEF, NHERF4, NHP2, NID1, NKX6-1, NLGN3, NNAT, NOC2L, NPDC1, NR1I3, NRIP2, OBSCN, OGDH, PAQR6, PCED1B, PDK4, PDZK1, PDZRN4, PGF, PIP, PKD2L1, PKHD1, PKP3, PLA2G12B, PLA2G2A, PLA2R1, PLAGL1, PLEKHA4, POR, PPP1R14D, PPP1R16B, PPP1R1B, PPP2R2B, PPP2R3A, PRAP1, PRDM12, PRELP, PRKAR2B, PRSS8, PSMB8, PTPN7, PTPRCAP, PUM3, RAB4A, RARA, RARRES1, RBBP8NL, RBM17, RBP2, RCN1, REG1B, RHOD, RIPOR1, RNF113A, RNF126, RPE65, S100A16, S100A5, SCG5, SCUBE2, SEC14L4, SEMA3B, SERGEF, SERPIND1, SERPINF2, SFTA2, SHANK1, SLA, SLC13A1, SLC16A7, SLC22A11, SLC25A10, SLC25A15, SLC34A3, SLC35D2, SLC39A5, SLC44A2, SLC44A4, SLC6A3, SMPD2, SOCS2, SORBS2, SP100, SP8, SPATA12, SPO11, SSTR3, STMN1, SULT1C4, SULT2A1, SUSD1, TBC1D10C, TCOF1, TFAP2E, TGIF2LX, TIMM13, TINCR, TIPE2, TKFC, TM4SF1, TMED6, TMEM121B, TMEM139, TMEM176A, TMEM177, TMEM45B, TNNC1, TNXB, TRAF1, TRIM22, TRIM29, TRPC3, TRPV5, TUBB2B, UBE2E1, UCK1, UCN3, UPF3A, USP44, WNT10B, WNT6, WRN, XDH, ZBTB8A, ZDHHC11, ZIC1, ZNF23, ZNF514, ZNF570, ZNF572, ZNF593

Column: 1755-8794-6-54-S2.xlsx-MSI_genes-Gene
Caption: TCGA CRC analysis identified a large number of known and putative cancer genes including: 3**2**  Additional file 2: Table S2The list of selected genes  Click here for file
Genes (20): ABCC5, ACVR2A, AKAP9, CLOCK, ELOA, GLYR1, HPS1, LARP7, MSH3, MYH11, OR51E2, PIGB, PRDM2, ROCK1, SEC31A, TGFBR2, UBR5, WASF3, WDTC1, ZBTB20

Column: 1755-8794-6-54-S9.xlsx-Integrative_genomics-Gene
Caption: genes delineated advanced clinical stage CRC. Fifteen genes demonstrate multiple genomic features (Additional file **9**)  Additional file 9: Table S6The list of genes associated with clinical stage  Click here for file
Genes (140): ADGRA3, ADRA2C, AFDN, ANKRD9, BCL2, BIRC3, BYSL, CAPSL, CATSPER4, CCDC81, CCN5, CCND2, CD79B, CDH1, CES3, CIITA, CLIC4, CPT1B, CRTC1, CTBP1, CUX1, CYB561D1, CYP26B1, DAXX, DCTD, DDIT3, DDX5, DHCR7, DIRAS3, DMD, DNAH9, EP300, ERCC2, ESRP2, ESRRA, FANCA, FCER2, FCRL4, FHIT, FLT1, FOXP4, GNAS, GPR78, GRIP1, H4C9, HIP1, HMGCL, HOXA13, HOXD11, HOXD13, HOXD3, HSD17B2, HTRA3, IL2, INSL3, IPO5, IQCK, IRF2, ITK, JAKMIP1, KIR2DL4, LNX2, MAEL, MED20, MGMT, MIER3, MRGPRF, MS4A5, MTIF3, MUC1, MYOM2, NCOR2, NDRG1, NF2, NFKBIE, NOTCH2, NTRK1, NUTM1, OR51E2, PCGF3, PDK4, PDZK1, PEX6, PICALM, PIGB, PIK3CA, PIK3R1, PKD2L1, PLAG1, PLAGL1, PLEKHA4, POLR1D, POU2AF1, POU5F1, PPP2R2B, PPP2R2C, PRDM12, PRDM16, PRELP, PUM3, RAD51B, RBM15, RCN1, REEP5, RHD, RNF113A, RUNX1T1, S100P, SDHC, SEMA3B, SERPIND1, SFPQ, SFTA2, SHANK1, SLBP, SLC22A11, SLC39A8, SMPDL3B, SOX2, SPO11, SRGAP3, SS18, SYK, TBCC, TCF3, TFRC, TGIF2LX, TH, TIMM13, TLX1, TNFAIP3, TP53, TRERF1, TRIM27, TRIM63, TTN, WRN, WT1, ZNF570, ZNF683

Column: 1755-8794-6-54-S9.xlsx-CN_alone-Gene
Genes (9): CUX1, ERCC5, FUBP1, HOXA11, HOXA13, HOXA9, IPO5, MALT1, WRN

Column: 1755-8794-6-54-S9.xlsx-Mutation_alone-Gene
Genes (7): ESRRA, GNAS, GPHN, KAT6B, PALB2, RUNX1T1, STIL

Column: 1755-8794-6-54-S9.xlsx-mRNA_alone-Gene
Genes (65): ADRA2C, ANKRD9, BIRC3, BTNL8, CAPSL, CATSPER4, CPT1B, CYP26B1, DDIT3, DDX5, DHCR7, DHDDS, DLGAP2, DPPA2, EGFR, ENOSF1, EP300, FCER2, FCRL4, FEV, FLT1, FUCA1, FUT7, GATA2, GOPC, GZMB, GZMM, H4C9, HIP1, HSP90AB1, IL21R, IPO5, MED20, MGMT, MIER3, MRTFA, NDRG1, NUP98, NUTM1, OR51E2, PDK4, PLAG1, POLN, PTEN, RCN1, REEP5, RUNX3, S100P, SCUBE2, SDHC, SEMA3B, SHANK1, SLC22A11, SOCS1, SYK, TFRC, TH, TIMM13, TNFAIP3, TTN, UBR2, VHL, WRN, ZNF18, ZNF570

Column: 1755-8794-6-54-S9.xlsx-Methyl_alone-Gene
Genes (32): ADGRA3, ADRA2C, CAPSL, CCDC81, CCND2, CES3, CLIC4, FOXP4, GNAS, HSD3B7, IPO5, MGMT, MS4A1, MUC1, NCOR2, NDC1, NTRK1, PAX3, PICALM, PIGB, PKD2L1, PPP2R2C, PRELP, RNF113A, SEMA3B, SERPINF2, SLBP, SOX2, SYK, TCF3, WRN, WT1

Column: 1755-8794-6-54-S10.xlsx-T-Status-Gene
Caption: genomic features including ones that affected WRN are associated with N status (Additional file **10**)  Additional file 10: Table S7The list of genes associated with T status and N status  Click here for file
Genes (7): EPHX4, NDUFA13, PICALM, PPP2R2B, PRELP, SOCS1, TCF3

Column: 1755-8794-6-54-S10.xlsx-N-Status-Gene
Genes (76): ABCC10, ADGRA3, AMT, ANKRD9, APOL6, ASB4, BCL2, BRIP1, BYSL, CCND3, CD79B, CDK6, CLIC4, CNPY3, CPT1B, CRIP3, CRYAA, CUL7, CUX1, DDX5, DLK2, ESRRA, FCN3, FRS3, GAS7, GATA2, GBP4, GNAS, GNMT, GUCA1A, GUCA1B, HOXC12, KLHDC3, KRTAP19-6, MEA1, MED20, MGMT, MRPL2, MRPS10, NDC1, NTRK1, OR51E2, PCM1, PDK4, PDZK1, PEX6, PIK3CA, POU5F1, PPP2R5D, PRICKLE4, PRPH2, PTCRA, RASL11A, RNF113A, RPL7L1, S100P, SCUBE2, SDHC, SFTA2, SHANK1, SLC22A7, SLC39A8, SMPDL3B, SPECC1, SRF, SYK, TAF8, TBCC, TJAP1, TNFAIP3, TRERF1, TTBK1, UBR2, USP49, WRN, ZNF318

Column: 1755-8794-6-54-S8.xlsx-Integrative-Gene
Caption: Elastic-net analysis of mutation data with MSI status identified 21 genes including TGFBR2, CASP**8**  Additional file 8: Table S5The list of genes associated with MSI  Click here for file
Genes (60): ABL2, BCL2, BCOR, BRCA2, CACNA1G, CARD8, CCNDBP1, CDK12, CRMP1, CRYBG2, CSMD1, EFNA1, ELAC1, EML4, ERG, EVC, FLCN, FLVCR2, GRIK3, GSR, HOXA9, HOXC11, KDSR, KRAS, LPP, MAN2B2, MGMT, MIER3, MLH1, MRPL2, MRPS10, MTMR6, OBSCN, OPRD1, PAX3, PBX1, PDE6B, PKHD1, POLR1D, PRDM2, PTPN11, RARRES1, RPL7L1, SDHD, SEC31A, SEMA3B, SEPTIN5, SH3BP2, SMAD4, SMPD2, SOCS2, STK32B, TCL1A, TGFBR2, TKFC, TRERF1, TRIM63, TTN, UBR2, ZNF318
